Gene lists read by software from the paper's tables and supplementary files (Rummagene). Names were converted to human gene symbols, whatever the organism studied; row order is not kept.

Genes (6): SCARB1, ALDH1A2, SCNN1A, EGLN3, ESRP1, NETO2
Column: bsr-39-bsr20190996.nxml--Gene_symbol
Caption: down-regulated circRNAs (Figure 1). The basic characteristics of the 6 circRNAs are listed in **Table 1**  Basic characteristics of the 6 differently expressed circRNAsEGLN3SCARB1NETO2ESRP1ALDH1A2SCNN1A

Paper: PMC6609600
